Paper: PMC10905537
Source: Rummagene, which extracts columns of genes from supplementary tables. Genes are given as human symbols even where the study used another organism, and not in the table's order.

Column: CTM2-14-e1594-s004.xlsx-Table_2-Supplementary_Table_2_Signature_genes_of_PTC_RNA-clinical_clusters
Genes (20): TSC22D1, PCSK2, MPZL2, CLDN1, TCIM, IGFBP6, SLC34A2, IGSF1, MET, QPCT, NPC2, CHI3L1, LGALS3, PLAU, FN1, SDC4, TACSTD2, CAMK2N1, SERPINA1, CTSC

Column: CTM2-14-e1594-s004.xlsx-Table_2-Unnamed_1
Genes (16): SORD, GPX3, MATN2, TFF3, TG, FCGBP, ID4, MT1E, PAX8, IYD, SLC26A4, SELENBP1, MT1F, TPO, MT1G, SLC26A7

Column: CTM2-14-e1594-s004.xlsx-Table_2-Unnamed_3
Genes (14): TIMP1, SFRP4, COL3A1, SFTPB, COMP, VCAN, COL1A1, TGM2, DERL3, PCSK2, CXCL10, PIM2, IGF1, SFRP2

Column: CTM2-14-e1594-s004.xlsx-Table_2-Unnamed_4
Genes (18): CXCR4, CD37, LIMD2, CXCL13, CD79A, CD52, CD48, CR2, LTB, CORO1A, NCOR2, FCMR, CD79B, MS4A1, RAC2, FDCSP, VPREB3, LTF

Column: CTM2-14-e1594-s003.xlsx-Table_2-Supplementary_Table_4-Signature_genes_of_TGFB1_signaling_pathways
Genes (19): RPSA, BSG, NME1, NOTCH2, RHOB, VCAN, LRRC17, TCF7L2, SERPINE1, EPHB3, NID1, PAK1, ITGA3, ADAM9, CD44, PLAT, SPARC, IGFBP3, HSPG2

Column: CTM2-14-e1594-s003.xlsx-Table_2-Unnamed_1
Genes (19): EP300, LEFTY1, FOXH1, JAK1, BAMBI, CTNNB1, FOS, IFNG, INHBA, JUN, HRAS, ENG, FKBP1A, CREBBP, BMP4, ITGB6, FST, EGF, LEF1

Column: CTM2-14-e1594-s003.xlsx-Table_2-Unnamed_2
Genes (18): RUNX3, NFKB1, SKI, SMAD3, SMAD4, LIF, SMAD6, MAPK9, RUNX2, LTBP1, SMAD2, SKIL, MAPK3, SMAD1, NOG, SMAD5, LEFTY2, SERPINE1

Column: CTM2-14-e1594-s003.xlsx-Table_2-Unnamed_3
Genes (17): TGFBR1, WNT1, STAT3, SPP1, TGIF1, TFE3, SMAD7, THBS1, ZEB2, ZFYVE9, TNF, TGFBR2, ZNF423, TGFBR3, SMAD9, STAT1, TGFB1
